Source: Rummagene, which extracts columns of genes from supplementary tables. Genes are given as human symbols even where the study used another organism, and not in the table's order.

Genes (286): UBN2 SMG1 ATAD3B B4GALNT2 CFAP119 CNR1 FBXL8 OBSCN RHPN1 SETBP1 ZNF808 C2CD2L GARIN1A NXPE3 FBN1 PNN MSRB3 EP300 MT-ND1 FBXL6 NOL12 MYO5A NEURL1 EME2 NEIL1 CXXC4 GULP1 SLC26A6 CCDC78 SCN5A GREB1L RP1L1 TRIM3 TRIM2 ADGRD1 NRBP2 FADS3 BRWD3 RAPGEF3 KRTCAP2 LEPR KLF15 HSPG2 IFITM10 NBEA PCDHGA6 ZFHX3 EGLN2 VTN DIO2 FUT8 PLK2 MT-ND5 SYNE3 LTBP1 TTC33 ITPR1 RNF213 DDHD1 ROR2 DNAJB9 NKAIN2 TNS3 SDR39U1 HIVEP3 MYCBP2 DSCAM MACF1 ALKBH6 CDKN2B CAMKK1 EP400 LIME1 MBNL3 H2BC5 MT-CO3 QTRT1 ICAM5 EPS8L1 EYA2 ZMAT3 SLC9A1 UTRN GPC2 UAP1L1 ONECUT2 SLC8A2 NAV1 CFAP91 ACY1 DYNC1H1 NOD2 ATP2B4 TULP4 STOX2 EPHB2 H4C8 TSSK4 KMT2A TEPSIN TMEM45B GLI2 HAGHL UNC5C PCDHGA10 H3C10 ZNF827 BTNL9 SLC30A1 RAMP3 CNTD1 DDX39B B4GALT6 EGFR C1R LYST MUC16 ZNF423 PPP1R3E PDZK1 SYNE2 SLC26A7 DLC1 KLK14 DNM3 CPNE7 LMNTD2 SPATA18 ESR2 FZD9 NBEAL2 CACNA1G NEB NBPF20 DGKH VAMP1 MST1 ANKRD18B MT-ND4 BORCS8 HDAC10 MT-ND6 ADGRV1 HDX KRT7 MT-ND2 LENG8 KCP ARTN MT-ATP6 SAPCD1 PEAK1 ERBB4 MUC5B ABLIM1 GJA1 NBPF10 MAN2C1 PABPC1L RNF150 PCDHGB3 HSD11B2 RAD51B HPGD ZMYND12 CELSR2 TENM1 MT-ATP8 H2AC6 APLP1 DST SDK2 KIFC2 AMOT HNF4G UBE2QL1 C12orf56 MTCL2 MTCP1 LMCD1 PIK3C2G EVL RIMS4 CHRM3 RUNX1 GUCY1A2 UBR4 CCN2 ADAM23 SNX22 AAK1 FAT4 NDUFS7 PCDHB16 ZNF613 SPIN3 ASH1L LAMC2 FAM229B LPP COL14A1 TRANK1 MRNIP MCEE KMT2D RAB6B PRDM16 GPR161 PTPN21 HUWE1 MLLT11 RPL36A ARFGEF3 RSKR RASGRP1 ANGPTL8 FSIP2 TTPA ITGA6 VPS13D RBMS2 RNF144A CDK10 NRP2 MT-CO2 MT-CYB AHNAK2 OSCAR MT1X LHFPL2 NBPF8 SLC8A1 LY6G5B WASHC1 FRAS1 SOX9 PGGHG BCAN SLC7A11 FAHD2B LRATD1 FREM2 WDFY3 TIMP2 CCNL2 PSD2 TNIK PDK3 MSANTD2 ZGPAT MDN1 SELL FRK PCDHGA3 IGF2R VWF KLHL17 BLTP1 ZNF692 WDR90 ACKR2 THAP9 LRP1 ATM INO80D ENDOD1 SGPP1 LAMC1 KIAA1217 GLYCTK HERC1 ABCA1 ANO9 HERC2 CDK5RAP3 MT-ND3 PARP8 NFKBID HECTD4 NAIP WDR97 COL4A5 PCDHGA2 CACNB2 QRICH2 FGD6
Column: 41467_2022_29723_MOESM8_ESM.xlsx-DOX_E2_vs-DOX_E2__Specific_Top-E2-only
Caption: 1.3-fold were considered for the analysis. Only the genes that had an FDR < 0.0**5**  Supplementary Data 5

Genes (310): MMP14 RASD1 KCNF1 CGA SERPINE2 CHN2 OSGIN1 IL17REL MARK1 TIPARP HYAL3 PLAUR MESP1 SGMS2 HTATIP2 CHST7 RFX3 CNNM2 ENTPD8 ERRFI1 ALDH16A1 CAP2 TRIM38 FSTL4 PGLYRP2 C5AR2 SGK3 ZCCHC10 ISG20 C12orf42 UBE2S RBP1 ANXA9 PCDH19 ID1 DUSP6 TBX3 NPY1R SCN1B CACNG4 TNFRSF18 RHOF SYNM MMP10 TPPP IER5L ZBED1 CITED4 CLCF1 PDE4D POMK IMPA2 HLA-DRB5 SYNPO2 SYNGR3 HSPB8 TRA2A ADAMTSL5 NUDT19 SFTPD NHS KIF3C MEIS3 ZBTB7C SHB MCAM CTNNA3 AKAP12 CA11 ADARB1 RAMP1 CDH26 TM2D1 HES4 TCF7L2 KCNMB4 FAM89A CRYGS RBM47 VCAN TMEM256 DIXDC1 CYP24A1 ARHGAP42 ESRRB SERPINA5 FOSL1 HSH2D LACC1 HELLS FA2H TTC39B EDA FUT9 HOMER3 PLEKHA2 H2AJ OPN3 BMPER ZBED6 NMB ANK1 SMPD1 BEND5 IPO4 ENPP1 CEBPB GPR3 PIP5KL1 LMNA ZNF548 MRTFB FUT1 IRF7 SMOX MAFK CITED2 PTPRH ITGB6 DSCAM EN2 TENM4 ANXA1 PABIR3 CDKL5 RGS22 CRISPLD2 MYH11 BATF HOXB6 FZD8 ST6GALNAC4 PMAIP1 RTN2 KIF26B MAP3K8 CD55 SLC29A4 EGR3 DYNLT3 SOX4 TP53INP2 LGALS3BP IGFBP2 SPOCK1 ADAM12 SPATA46 STC1 TMEM51 CACNA1I PLEKHG1 CAPN13 MGST2 FOXC1 CIITA SLC16A9 GMNN RNF170 FXYD5 PCBP3 AP1S3 CRIM1 TTYH3 LGALS1 LFNG AFAP1L2 NEUROG2 RPS27L PLCL1 SIGLEC15 SYNPO ZNF772 CCNE2 ULBP1 ARG2 PCSK1N HMGN3 GRHL3 ZNF354C PPP1R3F CLGN EEIG2 TCEAL1 SCG2 CALB1 NRG4 CHMP1B MUC3A WIPF1 CLMB CCNP IRS2 CCN5 UPK3A DIO3 CCDC85B PMP22 CASP9 DZIP1L NECTIN2 COL18A1 SLC45A1 KIF26A ABCC4 SLC9A4 SGK1 RELB MUC20 MCC DUSP4 SOCS1 RHOV GRIN3B JUND SERPINI1 GJA1 BDKRB2 SPTBN5 KCNN2 NPR3 SNCA USP2 PAX9 EFEMP1 FIBCD1 RAB20 CLMP CRIP2 HMGN5 MGAT2 P2RX7 ATOSB FYN MYBL1 CDKN2A CHPT1 FILIP1L ZNF750 PLA2G10 OSTF1 TNFRSF11B IRF1 ZNF865 ADAMTS7 HOXA5 SLC22A15 SAMD11 PABPC4L SPEG CAB39L TNFRSF12A EHD4 CYP26B1 GPX3 SLC1A1 TBKBP1 GRAMD1A ALPK3 TAS2R5 IGSF1 FDX1 CCDC71L MAOA DRC8 MSX2 ADAP1 FST GCNT2 NBPF4 CYP4F11 FAM167A ZDHHC14 SRRM5 DDAH2 MYB MYADM SOCS3 DLX3 CTF1 DNAJC12 CACNB4 NDRG4 METRNL GRAMD1B NR2F2 EGFL7 SERPINB5 RAB31 NR4A3 ZNF483 OASL MARCKS UNC5A TMEM160 IRF2BPL PRKAR1B ZSWIM4 ETV5 HBEGF FHL1 CEBPD GLA DOK7 ZNF331 COL5A1 SEMA3B COL9A3 CALCRL TCF19 ANKRD2
Column: 41467_2022_29723_MOESM8_ESM.xlsx-DOX_FI_vs-DOX_FI__Specific_Top-FI-only
Caption: 1.3-fold were considered for the analysis. Only the genes that had an FDR < 0.0**5**  Supplementary Data 5

Genes (172): CYP2C8 CRYBG2 SLC1A4 HMOX1 COL11A2 EPHA4 CXADR NR4A1 PIM1 DMTF1 ZNF600 KCNJ8 AOX1 SLC47A1 ASCL2 ODAM PRKCG IFITM10 PZP DISP1 GDF15 ZNF546 NIBAN1 BCL2 TMEM59L B3GALT5 ANKRD1 RDX KCNU1 CENATAC PCSK6 ZEB1 PTGER3 DIO2 PTPRO PDE5A LTB4R CTSK BRINP2 GJA1 NKTR SLC7A11 SLIT1 HSD17B13 ZFAND2A CEP85L UNC13D DKK2 IER3 ALDH3A1 AKR1C2 GAD1 POLN CPE NEK3 CACNG6 LOXL4 FCGBP RASGRP1 GALC TCIM TAGLN FN1 LIPH PKHD1L1 RUNX2 RND3 LACTB SPINK5 LGMN TSPAN9 C5AR1 MECOM ZNF10 ABCA5 NMRK1 MICALL2 JAKMIP2 CLDN9 GPNMB CAV1 SLC7A8 WNT11 SFMBT2 TSPAN5 TBX4 ABLIM3 GPX8 AHRR EGR2 HAPLN3 CYP1A1 GRIK3 NES NEGR1 SRGAP3 CCN1 ABCC4 COX19 SATB1 SALL4 KRT6A NCAM2 IQCN STON1 GREB1 ADD3 PCDH9 NOVA2 FZD4 CEACAM5 VIPR1 BRINP3 CILP CAV2 CYSRT1 ARL4A CCDC83 TGM2 GRB14 KRT4 NTN5 POU2AF3 MRAS COL3A1 FZD1 TGFBI ZSCAN18 CXCL12 HSD17B11 DNMBP SORCS2 PCDHB14 NFKBIZ THBS1 CYP4F12 PGR CYP1B1 MGP CHRD RGS6 CTR9 HSD17B3 DHRS3 S100A14 ARHGAP26 COLEC12 OXTR BMF ARHGAP36 SHH LMO3 GMPR PLCXD3 ZC3H12C NPIPB3 GPX2 TARBP1 AJUBA PTGER4 CDHR2 ZMAT4 DNALI1 LY6E THSD4 LGR6 IGFBP3 MB21D2 FAM20C LRRC37A3 F5 KCNC3
Column: 41467_2022_29723_MOESM8_ESM.xlsx-DOX_veh_vs-DOX_veh_SpecificTop-veh-only
Caption: 1.3-fold were considered for the analysis. Only the genes that had an FDR < 0.0**5**  Supplementary Data 5

Genes (125): MACO1 CAMK2N1 NTN4 AHRR SYT7 CYP2C8 LHFPL2 CDC14B RIMS4 RECQL4 HECTD4 ANXA3 EGFR SLC7A8 SPDEF ZNF598 LGMN BICDL1 MEGF6 USP31 NCS1 AFF1 GNA12 PRSS23 ZEB1 SAMD10 ZMIZ1 BRINP2 FPGS HSD17B11 DPP9 PODXL2 AREG TBX2 ATP11A ULK3 LEPR RDX CREBBP CRELD2 SRRM1 SLC47A1 GPX2 TRIM3 MET ANXA6 BAMBI AP1B1 LRIG1 FRK SPTBN1 GPR37L1 PACSIN1 RNF144A ERMP1 ZKSCAN1 ARHGEF10L C6orf141 SYTL4 MUC5B TCEA3 SEMA6A TNRC18 RBM6 ADD3 LDLR GASK1B CAPN2 SEMA3F SENP6 WWC3 SIGIRR KIFAP3 CREB3L2 MAP6D1 STK17A SOX9 NBL1 ARSJ EIF2B5 UXS1 AFAP1 ATF2 ABCC1 SCUBE2 TFAP2C NEB PAPSS2 RPAP2 SULT1A1 ABCC3 IQANK1 H4C8 SEMA3D GRK6 TNKS BCL2 HERC1 PXDN ROR2 BMERB1 HOOK2 HIPK1 IGFBP5 RHOU RALGDS CHST12 CCDC74A MLXIP TASOR2 EPB41L2 FAM234B BRI3BP RHOBTB3 POLB EWSR1 SLC29A3 PGS1 NBPF6 TMEM250 CDK18 ITGB5 CELSR2 ZMYND8 RBBP7
Column: 41467_2022_29723_MOESM4_ESM.xlsx-E2_ZEB1vs_E2_WT_FDR_0_05-Unnamed_4
Caption: Our data suggest that, during early/hybrid EMT states, ZEB**1**  Supplementary Data 1

Genes (942): NDEL1 PYY SEMA4D DNASE2B AVPR1B NEDD9 DUSP4 ALDH1L2 ATP6V1C2 PLK5 GLCE LIMS1 EWSR1 EGLN3 CASP9 TMPRSS5 MMP28 CTNNBIP1 TBC1D14 TWSG1 RAB30 ACER3 BFSP2 MLPH MPC1 PKNOX1 HTT TCAF2 FOXJ3 SMYD2 TTC39C FUT1 SLK H1-10 TMEM184A NEK10 NR3C1 VAT1L KLF16 CDYL PAK4 CLN8 TMEM140 STAT6 FSD1L EGFL8 METRNL NUAK1 ITGA8 SLC44A1 UCKL1 ENPP2 EFNA1 GLI2 TSPAN14 CACNA2D4 DUSP14 EPB41L5 CHURC1-FNTB VWA7 FUT4 EEIG1 RCC1L SLC25A10 SLC37A1 SLC36A4 PREX1 KRTAP5-6 CHST15 PNPO ABCG2 TFPI CCDC15 TEN1 ACBD5 HMGCLL1 IP6K3 PTMA NDUFC2-KCTD14 ARHGEF18 CPEB3 GSE1 RNF115 AP3S2 UHRF1 SPEG LTO1 MAPK3 RAD51AP1 TES GNAI2 INSR GAPDHS LNX1 LAT2 ANKH CEMIP IGSF3 NAT9 TANK NPIPB5 RGS11 CAPZB EXOC6 BBIP1 SLC43A2 ZBTB37 MYH9 SPDYE2 CCL15 PNPLA7 SLC13A1 CLIC5 MALL FLRT2 TACR2 TNFSF15 FADS2 FBXW8 IKZF3 TFF2 IDI1 TMEM258 MPRIP ODAD3 SLC2A14 COL6A1 KLK13 SULF2 PTGIS HDGFL1 USP10 SLC38A1 FAM114A1 KRTAP4-3 ABCF2 PCBP3 CD55 GPC1 EXT2 MXD3 KLRC2 RAB26 CD22 SSUH2 MMADHC PUSL1 CXXC5 POLQ MAG SCARB1 MME TNNC2 STN1 D2HGDH CCDC97 KIF21A SLC2A12 PRMT7 ZMYM5 CDKL5 CHLSN NOXRED1 ZBTB10 SERPINA5 C14orf132 RAI1 POTEJ ADHFE1 FFAR4 LHX4 ZNF516 AKR1C1 BCL2 NBPF6 CTBP2 GNG7 ARMC6 SERPINI1 SYDE2 ARHGAP22 POC1B ZC3H12D SMN1 PRDM9 FAM151B FAM222A MUC1 SLC46A2 CELSR2 REEP3 SMOX ULK1 TRAF4 SAMD10 ADAMTSL5 ADGRB2 ISG20 CRISPLD2 HDGFL3 HCN2 UPK3A AGPAT2 ZCCHC14 LAMP1 LSS ITGB2 SLC16A5 VPS45 USP14 HPCAL1 LCOR TBC1D30 ABHD2 MRPS11 SH3BGR AHDC1 PIM3 VAV2 BRIP1 OPRL1 SIGIRR DNAJC24 DUSP16 VPS37A NIM1K TBXA2R PTDSS2 TBCD PPP1R14C NRK AMPD3 RARRES1 MOB2 ARPIN-AP3S2 TGFBR2 LHFPL2 CDC42EP4 ZMYM2 AGR3 NAB2 CNRIP1 UBAP2 SLC22A5 STRAP ANKRD30B LARP1B AKT1 ADAM20 DICER1 PPP1R15B BCO1 TPRG1 FRMD8 PTPRE SSTR5 GPR37L1 CCNP ICOSLG ANKRD40 JUND PTPDC1 LONRF2 NOSTRIN ARID2 GALK1 MYO1H CCDC170 AXIN1 PACS1 NPIPB6 PLEC RHOF ZNF341 PTP4A2 ABCC3 SPATS2L RFX2 COX5A TUBGCP2 HIPK2 NCOA4 MTA1 ARHGAP32 COL14A1 PSAP LCA5L HBP1 USP18 CATSPERB DCAF7 LYRM1 SCARA5 ATP2A3 JMY ENPP1 AIFM1 PEMT NOXA1 CLTCL1 P2RX4 FOXP4 FAM131C ABTB2 DNAL1 DYNC1I2 PPP1R35 SERPINA3 FMO5 NBPF4 ALOX15B MTHFD1L AKAP1 SLC28A1 ZC3H13 C8orf44-SGK3 IBTK CASTOR2 HUNK MED11 DMP1 LAMC1 LRP12 SLC1A2 HSP90AB1 B3GALT6 TRPM8 STPG4 ENAH WDR45B ADAT3 NCMAP DPP9 CRELD2 SLC7A5 TMEM245 LIMS3 AKT2 WDR64 MAMDC4 DKK1 ANKDD1B VPS26C TACO1 BTAF1 RAPGEF6 ECT2L PLSCR2 PXDN OR4F29 MYO1B TMEM134 PTP4A1 SYT8 ZNF185 LRTM2 ACOX1 RBM47 DMRT2 TSKU ENPP4 DYNLL1 AREG RBL2 OVOL2 RNF213 VIPR2 UBE3C SLC47A1 HOOK1 MBOAT1 TMEM45B SYBU MLLT1 TTC7A IL12A FCGR2C TMEM272 PPT2 MLXIP ELFN1 SLC5A5 ELF1 BCL9L BSG LARS2 FLT4 RAB11FIP3 ZMIZ1 ASB2 CCDC83 BHLHE40 TUBB2B DUSP3 C1QTNF6 USP28 GGCT RIN2 BTRC EXOC2 UBE2T GNG4 ATL3 C1orf21 ZNF629 CASZ1 RET CCDC141 AFF1 CHD1L TPRN ZNG1B NUDT7 ENTPD5 TMC5 LFNG STK24 HTR4 C1QTNF12 DNMT3A TFRC SNX8 TUNAR GATAD2A RHOU CYP2B6 PXYLP1 FNIP1 TBX2 ZNRF3 ZNF485 RNF208 PTPN21 RALB PEX11G ARL3 OR4F21 RAB15 P2RY2 KRT80 SIGLEC15 MEIS1 EIF3C ABCC1 MUC5B SPDYE2B EIF3CL FCGR2B BCL7A PEX14 WDR44 UVSSA RBPMS CHST12 DTHD1 TAX1BP3 TGFB1 DHCR24 P2RY12 LRRC8E ADORA3 COA1 NPR3 ANKRD30BL SUSD3 SLC11A2 PCM1 EIF4B ST3GAL4 CLIP4 ERN1 OAZ1 ZNF296 ZNF823 ZNF331 CYP26A1 MEGF6 LRIG1 CCDC138 SPACDR TCIRG1 LMAN2 SH2B2 GNA12 XXYLT1 AMZ1 CORIN RALGDS KRT37 AKAP10 SH3TC1 ESYT2 TANGO6 NEMP1 RAP1GAP2 PYGB LRRC58 DAPL1 FHDC1 PLBD1 RGPD1 RBMS1 HDAC8 POLR1D PDXDC1 GPSM2 N4BP3 ITGB5 NYX PLLP STT3B HOXB1 WFS1 TDRD5 NIPSNAP2 ATP2C2 SUGP2 LYZL1 TPPP MED24 HOMER2 PPP2CB MYOT CLASRP DHX40 NRP1 ASS1 RGL3 ADAP1 CPT1A ACSF3 CHRNA9 PPFIBP2 NAA16 RCOR3 ABRACL RHPN2 TC2N ABCA2 IGFBP1 PDXP HSD17B2 CABP4 STC2 PDE4DIP LGALS1 SHLD1 FGF1 PIEZO1 ARHGEF39 COL4A2 SOS1 IGF2BP3 NFIC HUWE1 AGPAT1 ZFP36 OR4F3 ARNT2 AFF4 AKR1C2 TMEM212 LHX1 SLX4IP WFDC3 BDKRB2 PSMG3 TCF3 KAT8 SCCPDH SEMA3D GSC CLEC16A SDC4 FANCC CFDP1 IGF2BP1 ATP2A2 GFRA1 MIDN KRTAP4-4 ATP13A4 TMPRSS11E TSC22D3 CREB3L2 PSG9 PLAAT3 TMEM259 CARD10 ACP7 RBM3 SPTBN1 AKR1C3 GASK1B CYSRT1 ADAM23 C13orf42 HNRNPL NAP1L4 SYT12 ZDHHC3 SOX13 NHERF1 MLIP SLC16A3 RAP1A LRRC8A BAIAP2L1 TFAP2C OFD1 DAG1 PTTG1IP DGKZ USP31 TUBD1 CYP26C1 DRAM1 PZP SBSN NFKBIA SLC26A7 F13A1 PIGA C4orf51 OSR1 LRRC42 KLHL32 PERM1 SPINK5 CILP2 CCDC88C PARVA FOXA1 ARMCX6 DNAJC16 TCF7L1 EDAR MGP ZNF236 CHPT1 MMP17 TMEM120A HS6ST1 KCNK5 SCGB3A1 ODAD2 ABHD17A SLC25A42 NPIPA3 KLRC3 ENPP3 WASHC4 BORCS5 GLYATL1 CTXN3 CISH PHKA1 ARRB1 GPM6B SNX13 GCSAML PSCA KCNU1 ZW10 ADGRA3 TMEM100 PSMD6 AAK1 S100A10 ADGRD1 NSUN4 CA5A DAPK1 INVS GRB14 YPEL2 NDUFS6 MAPKAPK2 ZNF710 MYO18A NF2 PIK3C2B STK11 KCTD11 FRMD7 CDC42BPB GPER1 VWA2 VEGFD ATXN7 SYTL2 RTN4 PAM ZNF697 DYNLT2 MEF2A GTPBP3 TLE4 IER3 EPB41L2 MKI67 WDR37 DPY19L2 CBFA2T3 FLNB CA9 PUS10 BANP PCTP GALNT11 NFX1 OGDH SGK3 FOXK2 SAAL1 ANAPC4 VWF HR ESCO1 RNF144A SH3PXD2B MINDY3 DPEP2 TARS3 PDE7A RANBP2 ANO6 PDE6A SNED1 CAB39L CFAP46 WNK2 AMMECR1 SEC14L1 PDGFRL AMPH L3MBTL3 ENTPD8 FSHR SLC40A1 PRKCH LYN SLC35F6 GPATCH2 GTF2IRD1 ZNF81 NINJ1 KDM4B SULF1 CNNM2 PAG1 CTNNA1 MAP3K8 FGF19 RAD23B BCOR NINL SCAF4 GML CYP1B1 ODC1 VGLL4 MREG WRAP73 ADAM2 CLMP TBC1D16 GRIFIN HES1 TGFA LPAR2 CCNL1 COL18A1 IQSEC3 PPP2R2C VWA3B PAPOLA SRBD1 SCAMP4 LPIN1 GALNT10 CERK SLC25A24 LATS1 MCCC2 ATAD2B FSIP1 AS3MT AKAP7 TSHZ3 C19orf38 IL36R NMD3 ARPC1B TOM1L2 SNX14 C1QL1 LRRC69 ZNF385A RAP1GAP FIGN ADAT1 NR4A1 MIDEAS RHEB ANG FPGS IDUA MAP2K2 UNC13B FXYD4 CUEDC1 SDC1 NADK RBM20 RETREG1 MVB12B CCDC70 LARP1 LLGL2 C1QTNF8 ITPK1 PRELID3A KIAA1549 SLC10A3 ARRB2 PHF12 POLR2J2 MCF2L RFX8 TACSTD2 NTMT1 GMIP TCERG1L MTMR12 INTS2 OR4F16 PIGU CNGB1 MINDY2 RASSF3 CAP2 MAP2K7 KLC1 AADAC FAM222B DOK7 RTEL1 TNRC18 SLC71A2 NPEPPS GRHL2 MSRB3 TWF2 PIGY SIK1 RNF19A GPATCH1 STAT3 TEAD3 TACC1 RHOH KCNK9 CR1 PIAS4 SPATC1L AMBRA1 CCDC57 ATP11C NRXN2 RXRA PRSS22 MYB UBE2D2 VAPA KLK14 DYNC2I1 ZBTB7A HNMT ATXN2L INPP5A HS3ST6 GAREM1 PKP3 IRS2 ERGIC1 KCNK1 CEP89 DHCR7 NR4A3 CFAP251 PXDC1 KLK12 DYNC2I2 LRCH1 GPT2 MET ZSWIM6 CALML5 LIN54 COTL1 MAP3K5 TRIM16 GPSM1 CTBP1 SLC23A2 SLC29A1 TMEM94 WSB1 APIP MXRA5 SLC4A8 FPR3 CSRP1 CORO2A NCOR2 PRICKLE2 UBE2J1 FABP6 SNTB2 TET2 IGSF5 PAX8 NR1D1 CDK9 HECTD4 SETD2 PSMA3 ENDOD1 GALNT7 XRCC3 EPHA2 AGTPBP1 HPN RNF224 IRF2BPL TUBA1A NFIL3 VMP1 CD9 NPIPA2 NPIPB3
Column: 41467_2022_29723_MOESM4_ESM.xlsx-FI_ZEB1vs_FI_WT_FDR_0_05-Unnamed_4
Caption: Our data suggest that, during early/hybrid EMT states, ZEB**1**  Supplementary Data 1

Paper: PMC9018728
